Paper: PMC9961846
Source: Rummagene, which extracts columns of genes from supplementary tables. Genes are given as human symbols even where the study used another organism, and not in the table's order.

Column: ijms-24-03810.nxml--Gene
Genes (6): GAPDH, IL20RA, IL22RA1, MMP14, MMP9, TRAP
